Paper: PMC10024901
Gene lists read by software from the paper's tables and supplementary files (Rummagene). Names were converted to human gene symbols, whatever the organism studied; row order is not kept.

Column: peerj-11-15096-s001.xlsx-DEGs-DEGs_TCGA-LGG_vs_GTEx
Caption: List of genes differentially expressed between the TCGA-LGG and GEO-LGG and the corresponding normal GTEx-derived samples  Click here for additional data file
Genes (429): TNC CD300C PSTPIP1 ARHGAP31 OLFML2B HPGDS SERINC5 TSKU CMKLR1 ADAMTS6 RPL36A C1QB ABI3 OLIG1 TMEM156 FHDC1 LRRN1 SYT6 MTHFD2 C1orf226 BEST3 NOG LILRB4 HLA-DOA KIF2C CD86 RPE65 MFNG FOXM1 CALCRL GRID2 MEX3A MARCKS SCIN PHLDA1 HES6 ITGB2 PLVAP AOAH CDC20 PRLHR LGALS3BP KIF15 CSF2RA ABCC4 GPC2 MATN2 MKRN3 HLA-DMA STC2 NEU4 VEPH1 CYP20A1 HLA-DPB1 SUSD3 DHRS9 GINS3 TMSB15A IFI44L HAVCR2 UBE2C ABCG1 UHRF1 PTGS1 CD44 BCAN UCP2 HLA-DRA PTAFR EDNRA HK2 SLA FOXJ1 FCGBP SELL KIF18B SIGLEC14 ZNF93 RPS28 ATOH8 CDCA7 IGFBP5 ATP6V1B1 BIRC5 CYTL1 GLIPR2 SAMD9 DCX TIPE2 BMP2 ANKRD22 CX3CR1 NRP2 FRMPD3 FIBIN OSBPL11 SHD PABPC5 CCN2 FADS2 EPCIP WDFY4 TMEM119 CHST14 ELN TPX2 KCNN3 APOE SLC1A5 FOLR2 EGFR CA12 ARHGEF6 RPS26 F5 FPR3 DOCK8 ID3 IGFBPL1 NRM FYB1 KLRC2 F2R PIK3R5 CHST9 WDR49 SASH3 MYCL C1QL1 TSPAN11 VSIG4 SINHCAF TCF7L1 PLPPR1 ARHGAP30 CSF1 EDA2R ANKFN1 MS4A6A APLNR C3 TIMP4 HMX1 EGR2 CCL4 MMP14 TNFRSF12A TMIGD3 GALNT13 ZNF311 EBI3 KCNQ1 RRM2 TLR7 AQP1 SPON1 STON1 C1orf94 LRATD2 SPSB4 LIX1 ABCA1 TSPAN6 GBX2 SOX11 DRAXIN LRIG1 HLA-DRB5 RND2 LCAT WSCD1 MCM5 APOBEC3C HEY2 ABHD4 MKI67 SLC6A9 ACY3 TNFRSF13C RPL9 SOX8 ETV1 NID1 VANGL2 DDR1 TBXAS1 DAB2 TMEM45A MASP1 AKAP19 CD24 PTTG1IP VCAN MSTN CCNB2 GSX1 PCDHB9 CNGA3 GAL3ST4 TCF19 CD38 TOX3 KLHL25 STK32A HLA-DMB N4BP2 LHFPL3 LRP5 MSR1 VCAM1 SFRP4 SLC7A7 SLC37A2 LFNG EZH2 SULT1C4 KIFC1 PTPRZ1 TGFBI PCDH15 TMEM100 ANOS1 LMNB1 FERMT1 COL8A2 CCDC160 DPYSL3 AIF1 LRRC25 GPC6 ANKRD44 MMP2 CRISPLD1 GADD45G LAPTM5 UST NCKAP1L CCDC80 MYBL2 BCHE SIX1 SOX6 GRHL3 HLA-DPA1 PDGFRA CHI3L2 TLR3 C3AR1 SEMA3D NFAM1 HAS2 APBB1IP C1QC TYROBP C1QL4 VAX2 HPSE MARCHF3 SCUBE2 SOX3 CMTM3 TCF12 ASIC4 IL17RD EYA1 SEMA5A CSRP2 RPLP0 CDK1 CCR1 LRRC17 SOX4 TMEM255A GPR34 FZD7 GFAP EEPD1 FAM222A SYK NGFR LOXL2 LPL NCAPH CDKN2B USH1C SLC12A4 GPR17 EIF4EBP1 JADE3 OLIG2 RNASE6 ID4 LUZP2 CRACD SMOC1 HLA-DQA1 SPINK8 ABI3BP CDKN2A S100A10 CD74 ADAMTS15 NES PRRX1 GALNT15 WDR5B RPL18A MS4A4A NMB TMEM37 MS4A7 APOBR TCF3 SIGLEC10 PRR11 CCL3 PIRT SRPX KLHL13 HLA-DRB1 IRF8 LPAR5 SAMSN1 C1QA SPC25 ALOX5AP IL18 TSPAN12 PTK7 NOTCH1 CTSS FBP1 CCL4L2 NUSAP1 S1PR2 SRBD1 MYC RCOR2 SOX2 GAS1 ANGPTL2 ECM2 SYTL4 TREM2 CDC25A HAPLN1 APOC1 CBX2 RASL12 DOCK2 SIGLEC8 KIF11 BTK MPEG1 POU3F4 MYCN CENPF SFRP2 TOP2A OLFML3 CSF1R CRYAB TJP2 MRC2 CD84 TNFRSF19 LDLRAD3 RPL21 B3GALT9 CENPM IRX3 HEY1 PBK SNCAIP RGS10 CHD7 KCTD11 NKAIN4 CPXM1 IRX1 RNASEH2A CPVL WEE1 FLVCR2 VAMP8 CACNG4 SELPLG IRX2 DLL1 RPS27 SULF2 DAPL1 NUDT1 CYBB BTBD17 SPARC P2RY13 CD163 CD99 IGSF6 HNMT RPL7 BMF RP2 PGF ANTXR1 ZNF300 SLC51B MAML2 PABPC1 ADCYAP1R1 HCLS1 LY86 TP53 CXCL16 TIMELESS DLL3 LIMA1 P2RY12 MDFI FAM181B CD82 ASF1B MCM2 RPL13A TAGAP NTN1 EDNRB MEGF11

Column: peerj-11-15096-s001.xlsx-Module_genes-Unnamed_1
Caption: List of genes differentially expressed between the TCGA-LGG and GEO-LGG and the corresponding normal GTEx-derived samples  Click here for additional data file
Genes (876): VPS13C GPR82 SOX11 L1CAM RAB4B COX7B STON2 ZNF431 TRRAP ADGRV1 CYP20A1 OSBPL11 N4BP2L2 PLEKHB1 P2RY13 MRPL2 YPEL3 WDFY3 MZT2A ZNF66 SNCAIP ABHD5 KMT2A PHC3 CYC1 ZNF714 PCDHA3 ZNRD2 HMCES PGAP1 MAML2 MRPS26 KLF12 VILL CHST9 N4BP2 SIGIRR ALDH4A1 FERMT1 COX7A2 TCFL5 INTS6 MDM4 PCDHGA11 ZNF662 GTF2H2C NUTM2B BORCS8-MEF2B ANKRD36C GRHL3 ACAT2 ZNF883 NHSL1 NHLRC2 ATP5MK HAGHL HYDIN ZNF572 GET3 PRSS37 PRDX1 ZNF619 CLDN9 MYCBP FBLL1 VIL1 LRRC20 ZNF800 ZNF808 TMEM39A BEND3 ANKRD36 SMCHD1 TCF7 H4C2 BEST3 SNRPC RPL36A-HNRNPH2 INSYN2B CIMIP2A RNF169 PON3 PSMC3 TICRR DUT RPS4Y1 CEP350 MLANA SCUBE3 RNF180 H3C1 WDR83OS MAP3K2 DOCK11 NDUFB6 POLE4 ZNF292 PURA CDK6 POMP AKAP9 LCOR PLN ZKSCAN8 PCDHB3 DACT3 MBP ZNF70 PRTG PRPF31 PAQR6 GTPBP6 CFL1 SNAPC2 SLX1B PMM2 REV3L ZSCAN20 ABI3BP JMJD7 BEST1 ZNF772 ZBTB5 HMBOX1 MICOS13 IQCJ-SCHIP1 DENND4C PCDHGB6 ZNF507 POLR3H ZNF660 B3GALT5 MGAT4C ASXL3 KDM6A ISCU ZNF141 GASK1A PLGLB2 IGFN1 CEP72 SIAE RRAGA SMIM29 PLD4 FTCDNL1 CRIP2 KLHL25 XRN1 ZNF300 MRPS15 PTH1R ZNF727 TET3 TRPS1 SGCZ RAB3IP MRAP VCAM1 ANKRD36B CNKSR3 CDC37 SNAPC5 AGO3 DDX60 ZNF493 COX7C EXPH5 SF3B5 CC2D2B H2AC20 ARID1B DISC1 GPR137 ATF7 GRIPAP1 TSPAN11 PGGT1B RARS2 HDAC8 GPAT2 H2BC18 NLRP1 BRWD3 AR PCDH9 LRRC63 ZNF469 CYP2A6 RSPH10B2 ENTREP1 ZBTB16 VEPH1 CKLF-CMTM1 TSTD3P TSR3 ERCC4 EDNRB ANXA7 ZNF821 PCDHA8 GRID2 CCDC107 ARHGAP42 KAT6A PRDX2 ANKRD44 MYCL SPATA13 KMT2C ANAPC15 PIGM NPIPB11 CEP57L1 CLPB PPID KDM5A BIRC6 SUMO4 SETD5 BORCS6 ZNF678 TCEAL3 TTC21B TRDMT1 NKTR RBM41 HSP90AB1 AKAP19 CLHC1 UBB SHPRH SH3TC2 LUZP2 MAB21L1 KCNRG RSPH10B PFDN6 ERVW-1 CDK2AP2 ZNF713 ZNF577 UQCRC1 UBXN11 MRPL12 KRT10 RNF213 KANSL1 COX4I1 FXYD2 GALNT8 TP53INP1 SEPTIN4 ZHX1-C8orf76 HYI POU2F1 OR4N2 ZNF484 SOD1 ZNF135 ALKBH7 MDH2 SETBP1 FIGN TCEAL4 RANBP17 GPATCH2L LRRN1 VMAC FARSA H2AZ1 VPS13B ALDH2 NDUFA1 NME3 GYPE MSC MTIF3 PRSS51 CASTOR2 SELENOK PCDH15 PEX11B MRPL54 ZNF518A PSMB3 ZNF829 NDUFB2 GARIN1A PCDHAC1 JMJD8 ACP5 ELOF1 CUBN COX6A1 PARK7 SPDYE10 TTC28 H2AC8 PROX2 CCT8 ZNF827 ZNF91 DRAP1 DNAAF19 DGCR6L F5 PCDHA5 ABCA1 APP NAA11 ATF7IP NOTCH2NLA ERV3-1 ATP5F1B GAN OCEL1 SLC10A7 OPHN1 ZNF543 SLC25A6 C1orf53 IFNK B3GAT3 DPF3 SAMD14 RINL RBM15 LENG1 CLDND2 ZNF254 CDIPT YIPF2 SPDYE2B COX5A CRACD TAS2R3 STON1 TRAPPC1 SYNE2 TRAF6 AMZ1 GDF1 CCDC80 JADE3 NT5M CXCR6 SEZ6L2 AGO2 JUND CEP128 ZNF571 PCDHGA12 SMAD9 NUTM2D CERS1 SEMA3D BLOC1S1 BCL2L11 NME7 TSEN2 TMEM54 FYB1 COX17 TANC1 MDGA2 B3GALNT2 KCNQ4 C1orf54 MDP1 AP4M1 PPP1R12C OR2H2 FAT4 MAK ZNF428 USF3 ARL6IP4 NDUFA8 SPDYE16 GJA9 ZBED6 LDLRAD4 KIF27 AIP ATP5MF-PTCD1 PCDHGA8 TNFSF18 MDFI PCDHGB4 TMEM106A GTF3A UBL5 SCAND1 ZNF462 ENDOG RALGAPA1 PPP1R14C UBN2 PCDHA11 ACTL6B AUNIP PEX16 EBLN2 ERVH48-1 TMEM120A EYA1 DAPK3 FBXO30 TRAF3IP2 TUBB3 FAU PRADC1 UQCR11 WDR49 GPR18 CC2D2A PCDHGB7 PCDHA7 GPC6 ATP13A4 PRRT2 ITGB8 OTUB1 NFIA NAIP ZNF528 ATOH8 HSPBP1 ZGRF1 KIAA1958 GDAP2 ZNF586 TET1 ZBTB37 EZH2 LSM8 CCNI2 PCDHA13 HRNR SYTL4 C18orf32 ZNF737 GNG11 SLC25A11 LCORL PLCE1 TMEM86B ZNF551 TMEM53 DSEL RORA HDDC2 IFITM1 OAZ1 ACOT11 ENTPD1 RBM12B NOTCH2 ASMTL ACAP1 FAM186B EIF1AY DPH6 CLDN5 NCKAP5 NME6 PNKP NDUFS3 MSTN ZNF253 RBAK-RBAKDN SLC37A2 ALG11 NDUFAB1 ATP5F1A ZNF622 TLR4 CHD7 CCDC106 IFITM2 LIFR CMTM8 ZNF704 NDUFS4 DNAJC25-GNG10 SPR DOHH AFG2A ATP5MC1 MRPL28 ATP5MF TSPYL6 ARPIN-AP3S2 MKRN3 TRAF7 FOXQ1 SPDYE6 PRMT1 LYSMD4 MCRIP1 GPR75 NDUFS6 ALMS1 CFAP73 MESP1 CKB ARID2 NKAIN3 IDH3G NR1H2 NUTM2A WDR83 STX17 SPDYE21 MZT1 PLEKHG2 ASXL2 ETHE1 DEAF1 SERPIND1 ITPR2 SRPK3 GNAS RNF113B CCNJ DNPH1 RFX7 ANXA6 TAS2R10 NDUFB10 ZNF587 IRF1 DOCK10 PRSS54 STK17B CECR2 PEAK3 STEAP4 CDHR5 SAC3D1 TAS2R43 EGFR AKAP13 NSG2 FREM2 ZNF417 CEP85L MRPL34 ID4 MRPL51 ZNF557 CYP3A5 SHROOM4 FANCC BTD ACOT1 RSPH1 USP49 NICOL1 USF2 ZMYM1 ACKR4 HMOX2 CHGB FOXO3B PTAR1 ATM IRX1 SLA2 PEAK1 PCDHB12 IFI44L ZNF491 PODXL2 TBCB AHSA1 C6orf136 PCDH11X ELP4 SHISA4 ZNF121 ZNF792 EDF1 REEP6 DYNC2H1 SLIRP ERCC6 CHD9 NELFB GABRB1 H4C3 SOX15 TAS2R20 ZNF43 ZNF814 MATR3 LDHB GK3 ARMH4 F2R SH3BP1 CFAP184 STH IGF2R POLH RPL34 SFXN2 CHRNE ZNF107 MIEN1 GINS3 ZNF578 NPIPA5 SMCO4 C2orf68 NAT14 PAXX TNRC6B ZNF587B F2RL1 WRN TAS2R4 ZNF559 ATG101 PSMC5 MSMP CLEC4F FLOT2 HMGN3 HNRNPA1L3 CCDC152 TRAPPC6A KAT6B MLYCD ERCC6L2 SNX32 FAT3 ZNF670 ISY1-RAB43 METTL5 HIC1 SHOC1 LRP1B DCUN1D5 PDC SLCO5A1 INVS ZNF154 ZNF730 PCDHGA4 FER ADAM21 DNHD1 ZNF100 PCBD2 PARD3B DUOX1 C19orf53 ZC3H12C RTTN NEDD4 CYP2C8 MGA CDKL1 PCDHGA7 CD84 FAT1 THAP3 H4C12 MPG KRABD2 ZNF283 SYCE1 TAS2R46 MEX3A TAS2R30 BAZ2B ANXA3 STXBP4 CSMD2 FSIP2 ZNF85 H2BC4 ECM2 ZNF891 PHF3 NABP2 EIF3K SPDYE2 COX6C CPLANE1 CDK12 ZNF749 MAP2K6 MBD5 ETFB DCXR SRP14 FGD2 ANKFN1 RBM28 ERCC8 CD38 ZFHX4 TUBB2B COX19 ZNF117 KCNJ13 SACS BAIAP3 ZNF736 IL1RAPL1 ADAM28 MAP1LC3B2 MMEL1 DPP7 ZNF552 SMIM45 ARL17A ODAD3 ZNF717 F12 CPB2 POLR2E ATG10 FRMPD3 MFAP3 COMTD1 SMKR1 TEX9 ADAMTSL4 IKZF2 ZSCAN12 B4GALT2 SLC67A1 RC3H1 CNTLN TET2 POMK ZNF608 CSNK1G2 HBQ1 ZNF652 ZNF852 KDM7A ZNF782 MRPS9 ATAD2B APOBEC4 PTCH1 ITM2A TAS2R5 BCAM XRCC2 CREB5 TMEM278 DST RASGRP2 TAS2R13 ASB18 FKTN BACH1 B3GNT5 TINAGL1 ZNF555 SAT2 NUTM2E SMIM20 SLC60A2 ZSCAN23 ZNF486 SLC5A9 SELL PYGO1 IGSF6 LRIG2 FIS1 ZNF287 DSCAM C6orf163 ZNF724 CIAO2B PPP1R42 LRP6 EEPD1 UQCRQ NOS3 LRBA GREB1L SCGB2B2 SIGLEC8 KLHL11 PRDX5 SEMA6A COA3 SLC3A1 BAD WDPCP HEXIM2 PRKX DNAJC12 NKX6-2 HELZ PCDHGB2 ATP8B4 ATP5PO BMP2K ARL2 MEST GNRHR MUC20 MRPL1 PCDHGA6 DNAH7 MAP3K15 NEDD8 KCNN3 ZNF221 RELL1 BTAF1 BPTF GPR171 RPS19BP1 NKD1 ZNF708 MYC REST COMMD8 AUH DISP1 SLCO4A1 RAB39A ZNF93 H4C4 GCAT SNRPD2 FAAP20 NUTM2G EFCAB13 PDE3A CIB1 NTN1 TSHR QSER1 KANTR HOOK3 RPE65 INO80D RPS21 VWA2 ZNF573 DCLRE1C SKP2 FOSB PCDHGB3 PCDHGA1 TREH ATAD5 JMJD1C GLI2 POLR2L CCDC144A SPPL2C H4C5 FUZ IRAK1BP1 GLYCTK B4GALNT4 CFDP1 SLC35F5 ATP5F1E MED13L ATP7A PRLHR CYP7B1

Column: peerj-11-15096-s001.xlsx-Module_genes-Unnamed_5
Caption: List of genes differentially expressed between the TCGA-LGG and GEO-LGG and the corresponding normal GTEx-derived samples  Click here for additional data file
Genes (37): PTMS H2AC17 COX8A H2BC17 H3C11 H2BC11 H3C10 PIMREG H2BC8 CLEC11A SEMA3F H2AC14 IGSF9B RAC3 H2BC14 NME2 H1-5 H2BC13 H2AC7 H4C11 H4C1 H3C13 FSCN3 H3C4 KIF18B H2AC13 CD34 CUTA LRRC32 H2AC12 VGF SCN3A LRATD2 H2BC3 HELLS H2BC7 H2AC16

Column: peerj-11-15096-s001.xlsx-Module_genes-Unnamed_6
Caption: List of genes differentially expressed between the TCGA-LGG and GEO-LGG and the corresponding normal GTEx-derived samples  Click here for additional data file
Genes (215): MPP1 TXN DYNLT3 PFDN2 HS3ST2 TMEM70 DUSP23 TUBA1C SOD3 GCOM1 S100A9 IFI27 ATP6V0B TOMM34 BSPRY PCBD1 SNTA1 LAMTOR2 LGALS1 TENT5A C8orf88 DYNLRB1 PRR19 HSPB1 ENO1 MUSTN1 TMUB1 PVALB LSM10 ALDOA EVA1B FAM240C SFT2D2 LYST COPRS ATP5MC3 OSBPL1A BCL7B BCAS4 RPP25 COX5B GGCT MID2 AP1S1 FUNDC1 HK1 MYL12B GPX4 IER5L C1orf122 NDUFAF3 PCYT2 HSPB3 EBP ACAA2 ACHE FAM181A LGALS3 ABRACL TPI1 NDUFS5 HMGB2 NRN1 UQCR10 MAP7D2 ARF5 NR2E1 THOC7 SELENBP1 CAPNS1 SLC24A5 MT1H FAM120C IGFBP6 SDHB ISG15 POP7 S100A8 MEPE APOO PSMB4 AURKAIP1 BLVRB HDHD3 HCFC1R1 MMP24OS SERPINF1 NPTX2 UBL4A RASSF7 MIF EFNA3 TMSB10 H3C15 CCN3 NIPAL2 SLC4A7 RHOV SMYD2 RPL39L ABHD12 BFSP1 GUK1 CSTB TPD52L1 GPI TAC1 OCIAD2 BCAP31 SPATA20 ATG9B UBE2T COPE MT1E H1-3 IFITM3 PSMA7 SSNA1 SDF2L1 RAB34 PKM VAMP5 CENPI PIR ADRM1 NDUFB11 SCG2 EMX2 TUBB4B HSPB6 FES NTAN1 SDHC KRT17 NUCB1 ARPC1A VRK2 ATP6V1F STBD1 TMSB4X GPR143 RAB35 PTGES FLOT1 MT1G CST3 QPCT SH3BGR MAFK NPB NMRAL1 PLAAT3 RARRES2 RNF187 TNC PHYH GSDMD MRPL55 NEFH LAGE3 PPL S100A13 BEX3 CHAC1 ATP1A1 MED10 CYSTM1 PRPS2 G0S2 NDUFC1 LIMK1 HINT1 RBM24 MTCP1 MOXD1 PLA2G5 RTL8C CCDC51 PDK3 A4GALT NQO2 COPS9 HFE BSG TNFSF10 PNOC PGAM2 SMPX COXFA4 HTATIP2 PRTN3 JTB PHLDA2 PPP2R1A YIF1B GREM2 ARF1 IMPDH1 UBE2Q1 ATP6AP1 GAPDH TMEM147 ROMO1 GSTO1 MYDGF NFKBIB PNPLA4 BUD31 FAM50A STAC2 HLA-G CLU LAMA1 PERP PSMD8

Column: peerj-11-15096-s001.xlsx-Module_genes-TCGA-LGG_selected_Modules
Caption: List of genes differentially expressed between the TCGA-LGG and GEO-LGG and the corresponding normal GTEx-derived samples  Click here for additional data file
Genes (179): C1QB MFNG SERPINA3 MMEL1 CD27 EML5 DOCK2 ADAMTS15 ITGB2 UCP2 RGS10 SLC1A5 SIRPB1 CSF1R GFAP HLA-DRA MS4A6A TMEM37 MRC2 FCHSD1 TNFRSF12A KCNQ1 TMIGD3 RNASE4 TNC CSF2RA ALOX5AP C3 CYTL1 ANKRD22 PLVAP HAPLN1 XAF1 SASH3 HK2 FBP1 ZC3H11B HPGDS SIGLEC14 CSF1 LY86 APOBEC3C VSIG4 CD300C MS4A7 C18orf32 CTSS DAB2 SIGLEC8 DHRS9 IGSF6 HLA-DPA1 C1QA TREM2 APOC1 EPCIP PTAFR IL18 S100A10 CD72 LENG9 HLA-DRB1 DOCK8 EDNRA APOC2 FPR3 SIGLEC10 KHNYN CXCL16 COL8A2 APLNR GPR34 PIRT NCKAP1L HLA-DPB1 IRF8 TNFRSF13C GIMAP5 SAMD9 C3AR1 P2RY13 HCLS1 TYROBP LILRB4 LPAR5 SYK ABI3BP PCDH20 APBB1IP TMED7-TICAM2 CKM HLA-DQA1 ANGPTL6 SH3BP1 HLA-DMB AIF1 CHI3L2 LGALS3BP NAIP SFRP4 LRRC25 CCR1 MTCL3 ABI3 VAMP8 TMEM119 TIPE2 FYB1 EPHA1 GAL3ST4 SUSD3 ACY3 MPEG1 P2RY12 HLA-DMA RNASE6 PTGS1 TICAM2 TLR7 LAPTM5 CD68 CD163 HAVCR2 RPE65 CPVL CD84 EIF3C IFI44L CNTD1 TLR3 CFB HPSE STIMATE CD86 RAB43 EBI3 DNAAF19 HLA-DOA NFAM1 HLA-DRB5 WDFY4 SLA VCAM1 SAMSN1 CD44 FCGBP OLFML3 CX3CR1 CD74 MSR1 SCIN KMO TPPP2 PIK3R5 BTK SELPLG CYBB TAGAP LOXL2 POLR2F EGLN2 SLC7A7 TBXAS1 GALNT15 CIDEB MS4A4A ICAM3 AOAH SLC37A2 APOBR FOLR2 C1QC SLA2 MMP14 ARHGAP30 TUBA1C IFI30 TMEM156 OLFML2B

Column: peerj-11-15096-s001.xlsx-Module_genes-Unnamed_9
Caption: List of genes differentially expressed between the TCGA-LGG and GEO-LGG and the corresponding normal GTEx-derived samples  Click here for additional data file
Genes (93): KCNMB3 TMEM45A MXD3 KIF11 N4BP2 C8orf88 KIFC1 CCZ1 GET4 TOP2A NID1 MMP2 GAS1 NUSAP1 ZNF93 CDCA7 ATP6V1C2 WEE1 TGIF2-RAB5IF RRM2 TSPAN12 ZNF135 CENPF TNFRSF19 LMNB1 PMFBP1 TCF19 EDARADD MCM2 DHFR SAPCD1 SPSB4 FNDC8 ARL2BP PRR11 UBE2C RNASEH2A UHRF1 EZH2 AUNIP POLR1G ZNF300 MYBL2 CPXM1 CDC25A KIF2C NRM TOP3B KIF15 CDC20 COX19 ARHGEF39 KIF18B PTK7 OGFOD2 PDF TXNDC5 SMN1 SPC25 TUBA1B MFSD2B TMSB15A CEP72 TIMELESS NCAPH CDK1 NHEJ1 TPX2 RTEL1 ZNF90 MAP3K15 TP53 IGFBPL1 PBK ASF1B BIRC5 FOXM1 TUBB3 CCNB2 DRAXIN MCM5 PDGFRA RBM14-RBM4 GPC2 CBX2 CENPM CKLF-CMTM1 TTC4 MGAT2 PLSCR3 MKI67 SOX11 ZNF625
